Paper: PMC9920821
Gene lists read by software from the paper's tables and supplementary files (Rummagene). Names were converted to human gene symbols, whatever the organism studied; row order is not kept.

Column: sensors-23-01200.nxml--Case; sensors-23-01200.nxml--Unnamed_0
Caption: In these instances, 32 nodes had positive demand, and **Table 2**  Results of the tested instances on the virtual networkCaseC1C2C3C4C5C6C7C8C9C10
Genes (8): C12orf57, C2, C3, C4A, C5, C6, C7, C9
